Paper: PMC5678157 (part 2 of 2)
Gene lists read by software from the paper's tables and supplementary files (Rummagene). Names were converted to human gene symbols, whatever the organism studied; row order is not kept.

Column: 41598_2017_15347_MOESM7_ESM.xls-hiPSCs_vs_hESCs_down-Unnamed_0
Caption: proteins that contributed to the significance of these pathways were summarized in Supplementary Table **S6**  Supplementary Tables S6
Genes (154): HNRNPU NUP37 HACL1 U2AF2 PTBP1 CSTF3 ATP5PB CSTF1 DLD NUP133 SNRPB2 SNRNP40 ALDH1B1 EIF4E PRPF4 EFTUD2 CPT2 PRODH XPO1 HADH SMC1A CRAT RBM5 NUP50 CKMT1B ATP5PD ATP5F1B SLC2A1 POLR2L NCBP1 NUDT21 SF3A3 SF3B5 SNRPA LSM2 HNRNPA3 METTL3 NDUFA8 SNRPF HNRNPUL1 SNRPE NUP35 SNRPB HNRNPF PEX14 ATP5F1A SDHA NUP43 ATP5PO ACAA2 SRSF4 POLR2C SNRPA1 ECI2 TPR CPSF7 PDHB NUP210 POLR2H ATP5F1D ACAT1 SRSF3 U2AF1 PHF5A RANBP2 CYCS PABPN1 SNRNP200 SF3B2 SNU13 PAPOLA NUP205 CAT DLST SF3A2 POLR2A CD2BP2 SNRPD1 ETFB CPSF2 PRPF6 ACOX1 CSTF2 P4HA1 HNRNPA1 HADHA GTF2F2 PCBP1 NUP107 HNRNPC RAE1 NXF1 PEX11B HNRNPL FH POLR2E UQCRH SNRNP70 SRSF11 POLR2B SRSF1 NUP58 HNRNPA2B1 PDHX SF3B3 RNPS1 HNRNPM SDHB KPNB1 RBM8A PRPF8 SNRPD3 NUP155 NUP214 HNRNPD HNRNPH2 FUS NUP54 SLC2A3 HNRNPH1 ATP5ME PDK3 SF3A1 NUP93 PDPR CCAR1 NDUFB6 ECH1 PDP1 HNRNPA0 NUP62 SF3B6 MAGOH HNRNPK SUGP1 PMVK NUP153 CYC1 DHX9 SF3B1 DHX38 IDH2 CPSF1 HADHB PIPOX DDX23 RBMX DNAJC8 SNRPD2 AAAS SEH1L NUP88 CPSF3 SRSF9

Column: 41598_2017_15347_MOESM7_ESM.xls-hiPSCs_vs_hESCs_up-Unnamed_0
Caption: proteins that contributed to the significance of these pathways were summarized in Supplementary Table **S6**  Supplementary Tables S6
Genes (82): VCL ATP6AP1 THBS1 ADAM10 ARPC2 POLA1 ARAF GSK3B ARPC4 ARPC5 LAMB1 PPP1CA ATP6V1G1 EZR RELA SHC1 SLC3A2 COL6A2 ARPC1A ABI2 ROCK1 ATP1B1 ARHGAP35 ATP6V0A1 DAG1 POLA2 ITGA5 PIP4K2B IGF1R ACTN2 ATP6V1F ATP1B3 VASP COL6A1 HSPG2 ROCK2 CYFIP1 ATP6V0C SLC7A5 TLN2 RDX COL4A1 RAC1 PLCG1 CHUK ITGAV MYL9 POLE3 ATP6V0D1 CRK CFL1 CAPN2 PRIM2 DOCK1 MYH9 DIAPH1 ITGB5 MSN FGF2 POLD3 ACTB TLN1 CDH2 MAPK1 ILK ZYX GNG12 PAK1 IQGAP1 NCKAP1 PFN1 ATP6V1E1 PCNA RFC1 ITGB1 ATP6V1D PARVA KRAS CASP3 COL5A1 ERBB2 PAK2

Column: 41598_2017_15347_MOESM3_ESM.xls-integrated_protein_datasets-Unnamed_1
Caption: and the above three integrated protein profiles were listed in Supplementary Tables S1 and **S2**  Supplementary Tables S2
Genes (735): PLD3 BSG CXADR ORMDL1 BCS1L CD9 TUFM PRKCSH CISD2 ANXA6 GALNT1 ANXA4 MPDU1 HSP90AB1 GNAT3 UQCR10 HLA-C MYOF SLC1A5 F11R SCD DEGS1 GNAO1 SAR1B VKORC1L1 EMC7 ATP5MK TM9SF3 DHCR24 TMX2 GDI2 RDH11 IGF2R ERMP1 AGPAT1 SEL1L SLC25A3 GALNT17 GNA11 MT-ND4 SLC25A5 B4GALT1 ATL1 YIF1B GNAI3 MME ENO1 SFT2D3 IKBIP RAB9A SLC25A26 TMEM167A SEC11A ACAT1 ACSL3 SSR4 MTCH2 MFGE8 APMAP CTNND1 CLN8 SEC61A1 CYB5R3 ANXA1 SLC35E1 RRAS2 ALG1 EMC1 SLC38A2 RPS3A IMMT SLC25A13 KRT1 CKAP4 PRXL2A VDAC1 GPR143 DDRGK1 RAB8A CTSB FADS2 VCL COX6C ABCB6 TUBB6 ITGA6 PNPLA6 COG4 TMEM126A PRPF8 IPO5 MT-ND2 TPBG HNRNPA2B1 CHST4 SRPRB EPHX1 ACTR1A PRSS1 LDHA ECPAS CD276 PIGU RPL12 HFE ATP5PD ADAM10 TMED2 TMEM68 STOML2 EZR RPS6 CACNA2D1 CYP20A1 MEST ATP2B4 CDIPT TECR CAND1 RPS15A RPL23 MMGT1 EGFR COPB1 SERPINE2 ALG6 AAAS SLC29A1 SLC16A3 VCP RPS2 RAB7A VDAC2 SPTLC1 CYB5A CNP STX18 SNRPE SPNS1 ECE1 PODXL HSD17B11 FLOT2 SFPQ STT3B NDUFAF4 PLPP1 MIA3 ITGAV NLGN3 NOP56 MTX1 CLTC TFRC TMED10 UQCRQ ACSL1 RPS19 MYADM RAP2B PLPP2 SCARB2 ABHD17B ATP2C1 SLC25A24 HLA-A CAMLG SPCS3 ATP2B1 RAB6A UGGT1 EEF1A1 HNRNPU RHOT2 NUP85 RPL10 PRDX3 COXFA4 RRAS RPL7A HCCS ORMDL2 MBOAT7 CLDN6 RAB11B FAU RPL17 HMOX1 KCNN2 ATP5MF ERBB2 HSPA9 RALA RPL13A HACD3 RTN3 TOMM7 CDH2 TUBA1C ATP2B3 S100A11 RPS4X FITM2 VAPA MRPS21 EEF2 CD81 CDH1 CANX MAN1B1 FASN P4HB TOR1AIP1 ERLIN1 PGAM4 HACL2 GOLGB1 SLIRP AKAP1 GAPDH HMOX2 CNIH4 ERBIN GNAS PTDSS1 USO1 MSN NDUFA9 LRPPRC MGAT1 CD63 SLC7A3 DOLPP1 SLC38A1 ENPP1 RHBDD2 LPCAT1 RPS17 ALDH3A2 TUBA1A RPL6 NAP1L1 SLC44A1 PANX1 ACTB ATP5PB PHF7 POR PDGFRB ATL2 JUP EPCAM CFL1 ATAD3B GPC4 MVP STX7 BPNT2 DNAAF5 ITM2B ATP5ME SURF4 MPV17 OSBPL8 FLNC IQGAP1 CHCHD3 GNAI2 GJA1 DHRSX GPI NPM1 SOAT1 PTK7 HNRNPH1 ABCC1 FUNDC1 PPP1R2 NDC1 RHOQ CD44 EFR3A GOLIM4 TMCO1 ITM2C TMEM161A RPL27A DHRS7 RAB2A MRC2 SSBP1 KPNB1 RPS13 TMEM43 NSDHL GPX8 CYB5B PSAP CS HSP90B1 SLC25A4 EPHA4 FLNA SGPL1 PTGIS LPCAT3 PTGFRN LIN28A GOLM1 TM9SF2 LGALS1 EIF3F GNA13 PDCD6IP TAP2 TMEM205 SELENON CYBC1 DOLK DHRS7B GOSR2 EMC3 RAB32 LNPEP CYP2S1 ABCB7 ATP6V0A1 SLC61A1 TLCD1 LMF2 EXD2 PHB1 CLPTM1L NAPA ATP5F1A DHRS3 RPN2 MAGT1 TOMM22 PPP2R1A AGPAT5 TMEM109 PCYOX1 YWHAQ CTNNA1 ACTN1 COX15 RAB3B CTSD AHNAK ITGA5 PIGK KRT10 ATP1B3 UQCRC2 TUBB3 HYOU1 MAN2A1 DDOST SDHC TMEM33 ACTA1 ATP6V0A2 ATP5F1C COX5A YWHAZ SFXN2 AGK STT3A RAB10 RPL15 PTBP1 SLC25A10 DNAJC5 KIAA2013 UGP2 REEP6 ANXA5 RAP1B ANPEP COL1A1 RPS10 KRT19 PRKAG1 MYH9 NAT10 LAMP2 PIGS MFN2 RETSAT PHB2 SLC25A1 PLSCR3 GALNT7 IGF1R RPL19 PON2 PLPP3 DAG1 CD151 VEZT RHOC ANXA2 ABCD3 CYC1 RPS3 TMED4 PI4K2A AFG3L2 STX6 SYS1 PGRMC1 ATP1A1 MCU A2M GLG1 ICMT UBE3C PPIA ATP2A2 BAG2 LAMTOR1 SORL1 ANO6 SLC12A9 FLOT1 EPB41L3 HSD17B4 ERGIC2 CTNNB1 ACTG2 FAM162A TMX1 TM9SF4 TM7SF2 MT-ND5 FTL GPM6B ATL3 COX4I1 GOLT1B ANO10 LAMP1 BCAP31 YME1L1 IFITM3 EPHA2 RPS24 TOMM70 API5 GNG12 ARL1 HSPD1 RPS20 NOP58 ADCY3 TPST1 RPLP0 TOMM40 MRPL4 ARSL SEC63 PGRMC2 LRRC8A NUP210 RPL4 FXR1 TIMM50 VAMP3 KDELR2 SERPINH1 ECH1 CSE1L RPL3 H1-5 UQCR11 AASS MDH2 RPL35 ATAD3A SNAP23 ITGB3 RAB14 RPL24 COL6A3 FKBP8 RAB34 RAB1B CD47 OCIAD1 FAM20B GPC6 DERL1 MATR3 LETM1 ENG PROCR TMEM14C H2BC21 ZMPSTE24 CAV1 DPM1 GGCX ATP1B1 CAP1 RPL18 LMAN2 RPS15 TIMM44 VMP1 STOM VAT1 MYO1C ASPH FAF2 KRT8 ALCAM MRPL23 RPL18A VAPB ATAD1 RPS25 COMT ANTXR2 SLC7A1 RAB5B DHCR7 TRABD RPN1 TUBB4B STX8 SSR3 RPL36 MTCH1 RAB18 PHGDH NUCLEOLIN DPP4 TMEM165 ATP5MG ALDH1A1 NCEH1 TMEM259 RPS26 RPL31 HSPA5 ARF4 B3GAT3 IPO9 TPP1 MAN1A2 TMEM106B ARF1 SACM1L TMT1A GLT8D1 FAP MT-CO1 FAR1 ERGIC1 CYB5R1 SLC4A7 NPC1 ESYT1 VASN MXRA7 MYH10 MMP14 PLXNB2 CPT1A FDFT1 ALG5 RAB5C RPS7 CCDC47 TMEM87B THY1 CISD1 PPIB TMED1 RPL11 RHOA GGT7 ACTR3B RPL27 YWHAE TMED5 SLC2A3 RPL9 NPTN MAPK6 NDUFB6 EHD2 STX12 ACP3 CDS2 LBR ILF2 TRAM1 NDUFA11 PTRH2 GNAQ DNAJC11 EPHA1 IGF2BP1 MT-ATP6 DDX3X KDELR1 LDHB KIRREL1 EXTL2 SLC75A1 RAC1 RAB1A LGALS3 UQCRFS1 PSMC4 ATP6V0C NT5E DAD1 ERLIN2 MRPS31 TAP1 RTN4 TMEM135 VMA21 SEC22B DHX9 GPD2 M6PR AKAP12 NIPBL LRP1 KRT7 CDC42 MRPL47 CALR SSR1 DDX5 SLC7A5 ABHD8 NCLN KRT9 MGST2 FN1 OPA1 MT-CO2 ALDOA KRT2 MLEC ESYT2 GNB2 UBA52 NLGN4Y GNAI1 GCN1 SHMT2 H1-2 SLC2A1 GHITM AP1B1 NME1 TBL2 RPS16 PBXIP1 ALDH18A1 RPS9 SNRPD1 SEC61B RAB8B ERG28 SPTLC2 PLSCR1 TMEM14B ABHD12 SLC25A11 ATP13A1 HSPA8 MYBBP1A RFT1 TUBB SFXN1 VIM FUS AUP1 MIMS1 NDUFC2 MT-ND1 NDUFB10 TMEM87A RER1 SLC33A1 SEC61G PKM CERS2 SLC25A6 SLC39A14 HM13 FAM3C CPD GALNT2 TOMM40L RPL13 MRPS9 TRPV2 PPP2R2B SLC16A1 ARL8B MGST1 DYNC1H1 TLN1 HSD17B12 MGST3 TMX4 IER3IP1 APLP2 HNRNPK TMED9 RPL14 OCIAD2 DNAJC16 SPCS1 CLDN7 TMX3 LMAN1 ITGB1 LRRC59 EBP PIGT SRPRA HSDL1 ARL6IP5 MSMO1 NCSTN MOGS

Column: 41598_2017_15347_MOESM3_ESM.xls-integrated_protein_datasets-Unnamed_5
Caption: and the above three integrated protein profiles were listed in Supplementary Tables S1 and **S2**  Supplementary Tables S2
Genes (702): CNP LMF2 MT-CO2 RPS16 CD151 NLGN3 HCCS SLC16A1 HNRNPH1 SHMT2 TPP1 MT-ND5 SLC2A1 GGCX EEF1A1 FAM20B PIGT VEZT DYNC1H1 TOMM7 SEC11A FLOT2 TUBB6 DOLK PHB1 RPS20 SLC25A5 HLA-A IGF2R SEC61B TOMM40 HYOU1 GOLM1 HSPA9 SLC25A1 NPM1 PRPF8 GPX8 COPB1 YWHAQ RPL8 EHD2 COL1A2 CD276 DAG1 ANXA1 ALG1 DPP4 PGAM4 TUBB3 TM9SF4 VIM PTGIS USO1 GNAS DHCR24 TUBB ALG6 SLC39A14 ABCB6 RDH11 STT3B TLN1 ATP5MK A2M RPL36 NSDHL FLOT1 CDC42 ANXA6 IQGAP1 ATP6V0A2 H2BC21 MGST1 COX4I1 FAF2 NAPA ERBB2 NDUFC2 RAB9A RPL23 PDGFRB ERMP1 SLIRP PTRH2 SLC25A3 PPIB TMEM165 ENG COPG1 ARL6IP1 LMAN1 HLA-C UBA52 RAB3B PIGS IFITM3 SNRPD3 VAPB CAVIN1 CKAP4 SGPL1 MAN1B1 CCDC47 SEC61A1 MSN CISD2 DAD1 COL1A1 SSR4 ATP13A1 RAB5C HSP90AB1 CDIPT TRAM1 NDUFA9 STX12 NAT10 SLC16A3 MDH2 MGST3 SSR3 RPN2 TMEM205 ECPAS ABCD3 SEL1L COMT MBOAT7 MTCH2 PLPP2 CTSB CLN8 ATP5ME SLC2A3 KRT8 PTGFRN DNAAF5 TOR1AIP1 GLG1 IKBIP CYB5R1 FAM3C TMED5 CTNNA1 B3GAT3 AHNAK ESYT2 EMC7 RPS15 RPL27 MPDU1 SLC29A1 ERLIN1 OCIAD2 ANXA5 IMMT PTDSS1 CCT6A PGRMC2 PANX1 TMED1 GNA11 EMC1 ATAD3B SLC25A11 TFRC STX18 RTN4 TMED10 PON2 FAP MSMO1 SPCS3 ECH1 RPLP0 EBP SFXN1 HK1 CACNA2D1 GPD2 TMX4 RPL31 SLC7A5 ATP1B3 ATAD1 GNAO1 TMEM87A NCEH1 TMEM68 KDELR2 RAC1 SLC44A1 SLC7A1 BCAP31 CYP20A1 CHCHD3 KDELR1 RAP1B LAMTOR1 GOLIM4 TMEM119 THY1 COG4 TLCD1 RPS13 ATL1 NT5E EXTL2 MYOF LGALS3 RPS10 CD81 TMEM33 PLD3 ANTXR1 PI4K2A GGT7 VKORC1L1 MYADM COX6C SLC12A9 ATP6V0A1 ALDH1A1 UBE3C DHRS3 CXADR MCU TMEM167A GNAQ CERS2 MTCH1 UQCRQ SLC33A1 SLC25A6 FLNA GNAI3 CYB5R3 EPHA2 DNAJC11 ATP5PD ITGB3 AGK SEC22B MEST HMOX1 LMAN2 FAU ENPP1 ITM2C ITGB5 GNA13 ATP2B3 CDH1 TMEM109 IPO5 PLSCR3 CDH2 RPL13A SCCPDH RFT1 PRKAG1 RRAS RPS7 VCL RAB8A GOLT1B RPL10 PPP2R1A RAB27B ATP1B1 STOML2 RPL17 LDHB MRPL4 HACL2 UGP2 TM9SF2 ERG28 TMX1 ICMT RPS25 SOAT1 STX7 LBR DPAGT1 GNAT3 THBS1 RAB18 AGPAT1 ATP2B1 MGAT1 CTSD GPC4 TOMM70 PDHB SNRPD1 TUFM RAB5B ITM2B MTX1 CLPTM1 CYBC1 TRPV2 RAB7A SURF4 TUBB4B MYH9 SLC35E1 RPS3 LPCAT1 MT-ND4 TBL2 NUP85 ILF2 YWHAZ ABHD8 CYC1 TMEM135 ARL6IP5 CSE1L ECE1 QSOX2 HM13 ALG5 RAB32 KRT7 AKAP12 VASN GNAI1 CYB5B NCLN RER1 TMED9 ANTXR2 H1-5 MMP14 HSDL1 UQCRFS1 HSD17B4 PNPLA6 TMCO1 TUBA1C RPL3 MAPK6 SPTLC1 AGPAT5 RPL19 RPS8 COXFA4 RPS4X PHB2 EMC3 TMX3 CTNNB1 RPL18A F11R ANXA4 CAMLG RAB2A HNRNPM ATP5F1A ALCAM RAP2B FUS MIMS1 CTNND1 RPS3A HACD3 CYB5A REEP6 LRRC59 TOMM22 SRPRB DHRS7B HNRNPA2B1 SPTLC2 CLTC TMEM14B ARSL RPL11 GALNT2 GNG12 MYBBP1A OSBPL8 LAMP1 IPO9 SSR1 TMEM259 KRT9 FAR1 ACTA1 GPI DPM1 CHST4 ANXA2 OCIAD1 TAP1 EGFR TM9SF3 ACP3 GPR143 ORMDL2 ERGIC2 DHCR7 GPC6 SELENON ATP2B4 IER3IP1 GNAI2 SLC75A1 DHRS7 MMGT1 FASN TAP2 CDS2 VDAC1 MGST2 AKAP1 UQCR11 RSL1D1 SLC61A1 KRT1 SFPQ PROCR PRSS1 RALA RPS19 PBXIP1 GJA1 RPS26 KIF15 ALDOA ATP5MG TMX2 ALDH3A2 TIMM44 DDRGK1 PTBP1 PGRMC1 HMOX2 RTN3 TMED4 CLPTM1L MLEC C2CD2 FITM2 ABHD17B DERL1 ITGB1 MME FN1 API5 RPL4 CD47 MRPL47 CFL1 KPNB1 MT-ND1 KCNN2 LDHA ANO6 M6PR LRP1 TMEM126A MPV17 DEGS1 IGF2BP1 SSBP1 NAP1L1 TMED2 NDUFB10 VAT1 RPL27A HSD17B12 ABCB7 RPL13 RPL24 RAB8B ITGA6 ENO1 ANO10 MTFP1 EZR RAB34 EEF2 UQCR10 SLC38A2 GHITM CPT1A SEC63 NDC1 DCAKD POR BSG HSD17B11 RPL6 ATP6AP1 FKBP8 VMP1 OPA1 RPS9 GCN1 S100A11 ADAM10 LAMP2 CYP2S1 TMEM106B NPTN GPM6B RPL14 BPNT2 NCSTN BCS1L LNPEP MYH10 CD9 EPHA1 SLC1A5 EPB41L3 DDOST RRAS2 VMA21 RPL12 FUNDC1 SLC25A24 TM7SF2 ITGA5 APOO ABCC1 MAN1A2 MFGE8 GDI2 STK11IP PLPP1 TMEM43 MYO1C ACSL3 DHX9 ATP6V0C H1-2 MTDH EPHX1 TMEM14C PTK7 MOGS MT-CO1 PDCD6IP ATP2A2 GNB2 STX8 SYS1 GAPDH MAGT1 RPS2 CAND1 B4GALT1 VAMP3 PRDX3 ZMPSTE24 TCIRG1 PSMC4 PODXL LETM1 YIF1B NUP210 MATR3 STT3A COX15 APMAP PRXL2A TUBA1A ATP1A1 LIN28A ATP5F1C RPL18 TMEM161A PSAP SFXN2 SPCS1 MT-ND2 NLGN4Y NOP56 HSPB1 MT-ATP6 AASS ERLIN2 CLDN7 EPCAM DNAJC16 CPD SNAP23 FNDC3B RPL9 DNAJC5 HNRNPK TOMM40L DLAT GOSR2 SACM1L CLDN6 RAB11B ANPEP TECR SRPRA MAN2A1 SLC25A10 RAB1B KRT10 KRT19 KIRREL1 RPN1 GALNT7 RPS24 ARF1 NUCLEOLIN CISD1 DDX3X SEC61G ABHD12 BST1 ACTB RHOA ESYT1 MFN2 SLC25A13 MRPS21 STOM NME1 MRPS9 KIAA2013 RAB1A PKM RHBDD2 KRT2 RAB10 DDX5 HSPA5 CAV1 ADCY3 CANX GOLGB1 LGALS1 NDUFB6 ATP5MF ASPH SLC38A1 HNRNPU ACTN1 SNRPE EIF3F MRPL23 ATL2 COL6A3 PPIA RPL15 ATAD3A RPL7A LRPPRC ERGIC1 SCARB2 RHOC PCYOX1 TIMM50 ATP5PB PREB RHOT2 HSPA8 PLPP3 RPS15A IGF1R CAP1 RPS6 SPNS1 AFG3L2 SLC25A26 VDAC2 PLSCR1 HSPD1 FADS2 MIA3 VCP SCD CD63 SFT2D3 TPBG STX6 EIF4A3 NDUFAF4 ORMDL1 DOLPP1 RAB6A RETSAT FAM162A CNIH4 P4HB NOP58 UQCRC2 ARL8B NIPBL PIGU GLT8D1

Column: 41598_2017_15347_MOESM3_ESM.xls-integrated_protein_datasets-Unnamed_9
Caption: and the above three integrated protein profiles were listed in Supplementary Tables S1 and **S2**  Supplementary Tables S2
Genes (757): FLOT2 PPIA ATL3 SHMT2 TTYH3 DAG1 CTNND1 MPV17 PODXL RRAS2 DDRGK1 PON2 A2M RDH11 GNAT3 SLC61A1 UBAC2 NRM ESYT2 SMPDL3B FAM20B RTN3 RPL13A HADHA SLC25A11 MYO1C BSG UQCR11 MAL2 RAC1 NDUFC2 MME DERL1 CACNA2D1 ATP2B1 PKM MTFP1 CDH1 MGAT1 TMEM135 GNAQ CYB5B TMED1 BCAP31 RHOA TMX4 CXADR UQCRFS1 AASS TUBA1C GDI2 TMED9 CTNNB1 DHX15 RPL8 RPL3 GHITM IPO9 UGP2 MSN SEC22B MGST1 MAN1B1 SFXN3 GGCX TLCD1 TUBB2A PGAM4 CTSB RPS3A IMMT RAB27B SRPRA MPV17L2 MPDU1 SLC25A24 RAB32 QSOX2 ESYT1 ATAD3B ENO1 SLC35B2 TMEM259 GOLGB1 TMEM70 MT-ND2 PDIA3 CNP FLNA SLC38A2 MYADM SPNS1 KRT18 SFT2D3 RHOC KPNB1 ANO10 YME1L1 ATP5PD SACM1L RPL18A RPS10 PHB1 PRODH TFRC SELENOI CAP1 TUFM ATP13A1 PIGK GGT7 ARF1 RAB11B TMED2 ANXA2 RPL24 SLC35E1 SLC25A5 MRPS21 HSPA8 CTSD CYB5R3 NUP210 PHGDH SPCS1 DDOST PNPLA6 CKAP4 GNAO1 RAP2B TMEM161A CAND1 ATP6V0A2 PRXL2A VASN GOSR2 MRS2 TAP2 RFT1 ILF2 PTK7 B4GALT1 FADS2 ANO6 KCNN2 POR IQGAP1 LGALS3 STOM EPHA2 SLC29A1 F11R EBP HCCS MRPL4 ATP6V0A1 HSPA9 ALDOA VIM ATP1B3 ICMT TMEM43 MFN2 DDX3X UQCRQ GNG12 TMEM14B MYH9 KRT7 DEGS1 ECE1 GPC4 SDHA ECH1 NLGN3 PRDX3 ITM2C TOMM40L ATP6V0C ATP2C1 RRAS CLTC RAB8A RPL10 CLDN7 GNAI2 ECPAS RHBDD2 STX12 VDAC2 KRT2 CNIH4 SRPRB IPO5 PRPF8 IGF2R TECR DNAJC16 TMED10 NUCLEOLIN CISD1 ILF3 RAB18 PTGFRN SLIRP RPL9 VMA21 ATP5MK MTCH2 RPN2 FAR1 SPTLC2 UGT8 HEATR1 LETM1 TOP2A LRRC59 VAT1 CAMLG UQCRC2 SLC33A1 AGPAT1 TOMM40 SPTLC1 MFF SLC12A9 SEC63 HM13 MTARC1 NOP58 IGF2BP1 RPS15A COL1A2 MEST CHST4 PBXIP1 ADAM10 SLC1A5 TOMM5 VCP SERPINH1 ALG1 TUBA1A RPL23 IFITM3 PGRMC1 COMT AFG3L2 ABCB7 RPL26L1 LMAN2 VAPB GOLIM4 CHCHD3 BCS1L DPM1 TMED4 SCD ACTN1 SLC16A1 RPL14 TRABD HMOX1 KRT1 PTDSS1 SAMM50 PTRH2 CYB5R1 CDS2 MFGE8 MYOF HSPA5 ABHD8 HACD3 APOO HSD17B4 APMAP PDIA6 SLC25A26 ABCD3 AGPAT5 RACK1 EPHA1 RAB10 THBS1 CLN6 MAPK6 PRKAG1 P4HB PDGFRB SCARB2 DHX9 HACL2 GPD2 COG4 VAPA ATP1B1 PHB2 ARF4 TOMM7 MTCH1 RPL4 GJA1 MTDH KRT9 UQCR10 ALCAM GANAB API5 RPS25 RAP1B NSDHL SLC16A3 NAP1L1 GCNT2 SSR1 GCN1 ATL1 CFL1 FAM162A RAB6A FDFT1 PSMC4 VEZT PPIB USO1 TAP1 HYOU1 SSR3 NCEH1 TMEM33 LEMD3 ATL2 ANXA11 TIMM44 CERS2 CPD MT-ND4 APOE UBE3C CYC1 RPS17 TMEM14C CLDN6 MRPS9 RHOT1 PCYOX1 EPCAM AKAP12 PI4K2A GPX8 PELP1 ALG6 RPL7A RPS19 MYH10 RPS2 LIN28A DHCR24 ATP2B3 GALNT7 PSAP RPS7 NIPBL ERGIC2 KIAA2013 FAM3C SLC39A14 GNA13 TMEM87A ARL8B DNAAF5 YWHAZ RPS20 HSP90AB1 ALDH3A2 SPCS3 NLGN4Y HSDL1 NCLN SLC38A1 TMX3 RPS9 FAU SSBP1 LRP1 DHRSX TMX2 COX5A ITGB1 DSG2 MT-ND5 TMEM97 KRT10 MMGT1 COL6A3 SELENON NDUFAF4 ERG28 EEF1A1 ORMDL2 GNAI3 GOLM1 RPS13 LGALS1 DDX5 SNRPE EZR ACTB HLA-A MOGS SLC25A3 SSR4 RPN1 NDC1 NPTN LPCAT1 DDX39A BST1 COX4I1 SLC2A1 MAN1A2 NDUFB10 DOLK CDC42 SYNCRIP IKBIP CYB5A HSD17B11 ATP1A1 PLSCR3 UBA52 ATAD1 DDX18 SEC11A ATP6AP1 RPL27A SLC5A6 MT-CO2 ALG5 PIGT RPL18 GOLM2 SDHC LMNB1 RMDN3 TMED5 COPB1 CPT1A MRPL47 TMEM106B TIMM50 EMC7 ANTXR2 CD276 LMAN1 SLC25A10 HAX1 CDIPT NDUFB5 ALDH1A1 SLC7A3 SLC25A29 ATP2A2 RPLP0 STT3A TBL2 SFXN2 LAMP2 OCIAD2 PTBP1 MRPL23 DHCR7 STX6 FUS RTN4 SNAP23 PLXNB2 TMEM167A B3GAT3 TMEM165 COX6C PROCR ATP5PB TMX1 FAF2 GDAP1 LAMP1 LBR RPL19 DNAJC5 SLC75A1 RPL36 COX15 DNAJC11 MMP14 CLPTM1L GLG1 TM9SF4 GAPDH LAMTOR1 PLPP3 MICU1 HLA-C SLC7A1 SLC25A4 IER3IP1 ANXA6 TUBB4B MGST3 OSBPL8 STT3B RAB1A HMOX2 RHOT2 MYBBP1A RPS16 ATAD3A MATR3 PGRMC2 ZMPSTE24 MT-ATP6 MRC2 CYP20A1 SFXN1 S100A11 NONO HNRNPU NPC1 MAN2A1 GNB2 CAV1 SEC61B H2BC21 HSD17B12 MT-CO1 EHD2 RPS8 ORMDL1 TMEM205 ENPP1 AGK NOP56 LRRC8A BCAM BSCL2 TUBB3 RER1 SLC27A3 ATP5ME UQCRC1 FITM2 PLPP2 TOMM22 TRPV2 REEP6 DHRS3 VDAC3 OPA1 CDH2 MSMO1 MAGT1 HNRNPK SNRNP200 MIA3 FUNDC1 EPHX1 PLPP1 EPPK1 RETSAT ATP5F1A DCAKD HSP90B1 TOR1AIP1 TUBB6 RAB7A NCSTN COXFA4 SEC61A1 DLAT THY1 NDUFA9 RPS6 SOAT1 MLEC ITGAV DHRS7 RAB5B SFPQ GOLT1B NAPA ERMP1 GALNT1 PIGU FN1 ABHD12 MT-ND1 LDHA TPBG H1-5 OCIAD1 HNRNPA0 TRAM1 RAB2A HSD17B7 CD47 RPL31 PANX1 COA3 RPS3 SLC25A13 ANPEP ATP2B4 TOMM20 SEC61G RPS24 CD81 EIF3F EXTL2 SLC44A1 M6PR ATP5F1C FLOT1 HNRNPM RALA CERS4 RAB34 PPP2R1A LDHB CISD2 ALG3 LMF2 HNRNPC DYNC1H1 CCDC47 ANXA5 ERGIC1 XXYLT1 VCL PKMYT1 PIGS SLC25A1 SLC2A3 PLD3 GPM6B CYP2S1 RPL15 NPM1 MCU ADCY3 NAT10 COPG1 GLT8D1 GPC6 AKAP1 SYS1 HSPD1 VAMP3 AMFR NDUFB6 SLC25A6 PREB AAAS RAB13 ITGA2 NDUFB4 STOML2 ANXA1 TM9SF2 RSL1D1 ITGA6 SCO1 EMC1 ATP5MG RPL27 CANX ACSL3 TMEM41B DAD1 ABHD17B DOLPP1 RAB5C RPL11 BPNT2 RPL13 GPR143 IGF1R VDAC1 PLSCR1 KDELR1 ERLIN1 ACP3 NT5E GNA11 CYBC1 ATP5MF CD9 STX8 SNRPD1 TCIRG1 TMEM68 MBOAT7 EPB41L3 TMTC3 GNAI1 ASPH TMEM126A YWHAQ SEL1L MIMS1 YIF1B SURF4 TMCO1 TOMM70 AP1B1 CD63 NUP85 GALNT2 PRSS1 VMP1 H1-2 ACTA1 AHNAK ITGB3 RAB8B CLPTM1 VAMP8 STX7 VKORC1L1 RPS4X FKBP8 ERBB2 RAB1B SLC25A12 SGPL1 PROM1 MGST2 SLC1A3 CD151 EEF2 TMEM109 TUBB TM9SF3 ANXA4 RPL6 MTX1 ALPL KDELR2 ABCB6 SLC7A5 SERPINE2 LRPPRC TMEM256 EMC3 RPL12 CTNNA1 HNRNPA2B1

Column: 41598_2017_15347_MOESM4_ESM.xls-hiPSCs_vs_HFF_down-Unnamed_0
Caption: proteins that contributed to the significance of these pathways were summarized in Supplementary Table **S3**  Supplementary Tables S3
Genes (69): CDC42 ACTR1A GNG12 HLA-C EHD2 MRC2 UBA52 FLNA PANX1 ITGA5 CD44 LNPEP ALDOA CAP1 PSAP FN1 MSN RRAS2 GNAS PSMC4 GNB2 ITGAV KPNB1 CFL1 PPP2R1A CD81 GNAQ MYH9 CD63 A2M COL1A1 YWHAZ RRAS ACTN1 PPP2R2B RHOA RAP1B TLN1 CD9 GNAI1 RAB3B TAP1 ATP2B3 CAV1 EGFR AP1B1 GNAI2 ARF1 GNA11 PDGFRB DYNC1H1 FLNC THY1 VCL CLTC IFITM3 RAB7A LAMP2 SLC16A3 ITGB1 ACTB SAR1B COL6A3 CTSB PPIA CTSD EZR GNA13 LGALS3

Column: 41598_2017_15347_MOESM4_ESM.xls-hiPSCs_vs_HFF_up-Unnamed_0
Caption: proteins that contributed to the significance of these pathways were summarized in Supplementary Table **S3**  Supplementary Tables S3
Genes (74): TOMM22 COX4I1 TIMM50 UQCRFS1 SLC16A1 RPS26 NDUFC2 HSPA9 ATP5ME HSPD1 DOLPP1 PIGT SLC25A13 RPS19 TOMM7 NDUFA9 COX15 PIGK NOP56 COX5A RPN2 ARSL ATP5MG RPL19 CANX ALG6 RPS20 CYC1 SSR3 TOMM40 RPN1 SPCS1 SLC25A4 MGAT1 NDUFA11 GALNT7 UGGT1 SLC25A5 FAU PIGU DDOST UQCRC2 BSG SSR1 ATP6V0A2 NDUFB6 ATP5PD GGCX STT3A RPL27A ATP5MF COXFA4 RPL13 MLEC NDUFB10 VDAC2 MAN2A1 MTX1 SEC61G MDH2 TOMM70 SDHC RPL15 RPL4 UQCRQ PIGS RPL18A GALNT17 SEC11A VDAC1 SLC25A6 GALNT2 SPCS3 DAD1

Column: 41598_2017_15347_MOESM4_ESM.xls-hESCs_vs_HFF_down-Unnamed_0
Caption: proteins that contributed to the significance of these pathways were summarized in Supplementary Table **S3**  Supplementary Tables S3
Genes (58): SLC16A3 PPP2R1A PANX1 THBS1 KPNB1 ALDOA RRAS CLTC MSN ACTN1 ITGA5 YWHAZ RHOA EHD2 HLA-C EZR CD81 PSMC4 ACTB CTNNA1 ARF1 LGALS3 COL1A2 CTSD CTSB GNG12 ITGB3 GNAI1 COL6A3 COL1A1 RRAS2 PDGFRB GNA11 CDC42 CAV1 GNAS LNPEP GNAQ LAMP2 FLNA CLDN7 IQGAP1 RAB7A PSAP CFL1 CD63 VCL A2M FN1 MYH9 CAP1 THY1 ITGB1 GNA13 PPIA TLN1 DYNC1H1 RAP1B

Column: 41598_2017_15347_MOESM4_ESM.xls-hESCs_vs_HFF_up-Unnamed_0
Caption: proteins that contributed to the significance of these pathways were summarized in Supplementary Table **S3**  Supplementary Tables S3
Genes (24): CYC1 SLC25A5 MDH2 BSG ATP6V0A2 ATP5PD COXFA4 UQCRQ NDUFC2 UQCRFS1 COX4I1 VDAC2 ATP5F1C UQCRC2 COX15 ATP5MG ATP5MF NDUFB10 NDUFA9 SLC16A1 SLC25A6 ATP5ME VDAC1 NDUFB6

Column: 41598_2017_15347_MOESM4_ESM.xls-hiPSCs_vs_hESCs_down-Unnamed_0
Caption: proteins that contributed to the significance of these pathways were summarized in Supplementary Table **S3**  Supplementary Tables S3
Genes (40): VDAC2 NDUFB6 COXFA4 VDAC3 UQCRFS1 SLC16A1 LDHB TOMM7 NDUFA9 TIMM50 TOMM5 TOMM22 ATP5PB ATP5MG SAMM50 ATP5F1A UQCRC1 COX5A HSPD1 TIMM44 SLC25A5 SDHC NDUFB4 TOMM70 UQCRQ ADAM10 ATP6V0C ATP5MF SLC25A6 COX4I1 GAPDH ATP5F1C LDHA UQCRC2 TOMM20 VDAC1 ATP5PD MTX1 NDUFC2 CYC1

Column: 41598_2017_15347_MOESM4_ESM.xls-hiPSCs_vs_hESCs_up-Unnamed_0
Caption: proteins that contributed to the significance of these pathways were summarized in Supplementary Table **S3**  Supplementary Tables S3
Genes (33): THBS1 DOLK CAV1 GALNT2 MAN1B1 VCL RAC1 ITGB3 PIGU GALNT7 ALG6 FN1 DOLPP1 GANAB PIGK RAP1B RFT1 STT3B B4GALT1 ALG5 MAN2A1 RPN2 ACTN1 RHOA CANX RPN1 COL1A2 DDOST GGCX CTNNB1 PIGT MAN1A2 ALG1
